Paper: PMC5943353
Source: Rummagene, which extracts columns of genes from supplementary tables. Genes are given as human symbols even where the study used another organism, and not in the table's order.

Column: 41598_2018_25530_MOESM6_ESM.xlsx-V703_ChIRP_Intersect-Intersection
Caption: set (both identified in V703 cells), yielding 261 associations with 194 unique genes (Fig. **5**)  Supplementary Dataset 5
Genes (194): ABLIM2, ACACB, ACOT13, ACP5, ACSF3, ACTR3C, ACVR2A, ACY3, ADARB1, AGR3, AHR, AK7, AKR1C2, ALDH1L2, ANK3, ARG2, ARHGEF9, ARID2, ARID5B, ARRDC4, ATP1B1, AUH, B3GALT1, B9D1, BCAS3, BIRC6, BLNK, CA1, CADPS, CAMK1D, CAMKMT, CD55, CDCA7, CECR2, CFTR, CLDN16, CLU, CLYBL, CNKSR3, CNTNAP2, CRB2, CTTNBP2, CXCL5, DAB1, DCHS2, DDIT4L, DHRS3, DHRS9, DHX32, DMBT1, DOCK8, DPM3, DPYSL2, EDA, EFNB2, EPHX2, EREG, ERRFI1, EXO1, F13A1, FANCB, FGD4, FGGY, FHIT, FMNL2, FN1, FNBP1, FNDC3B, GALNT10, GALNT12, GBE1, GHR, GPC3, GPC4, GPCPD1, GRM4, GRM8, HAS2, HDAC4, HDAC9, HEPACAM2, HIBADH, HPCAL1, HSD17B14, HSD17B7, IPMK, JAKMIP3, KANK1, KDM4B, KIAA0319L, KIRREL1, KLF12, LENG8, LRIG1, LYL1, MAP2K6, MCF2L, MELK, MGAT5, MGMT, MLF1, MR1, MRC2, MSMO1, MSRA, MYCN, MYLK, NAALADL2, NAPEPLD, NBEA, NCOA1, NDNF, NIBAN1, NME7, NMNAT3, NPTX2, NR1D2, NR1I2, NREP, NRN1, NRXN3, NTN1, NUP155, OLFM4, PANK1, PARD3B, PARP11, PCNA, PDE5A, PHYKPL, PLCB1, PLCB4, PLD1, PLEKHA2, PLIN4, PMEPA1, PPP3CA, PRKAB2, PRKG1, PTP4A3, PTPRO, RASL11A, RASSF8, RCBTB2, RELL1, RFC3, RGS2, RGS4, RNF130, RPH3AL, RPS6KA2, RRAGB, SCD5, SELENOP, SEMA3C, SERPINE2, SERTAD2, SLC16A4, SLC40A1, SLC60A1, SLITRK6, SNORC, SNPH, SOCS2, SOD3, SREBF2, ST8SIA1, TBCK, TCF12, TFF3, TG, TGFB2, TGM2, THBS1, THSD4, TLCD4, TMEM131L, TMEM178B, TMTC3, TNMD, TNNI1, TNS1, TPK1, TSC22D2, UBASH3B, UBE2T, VCAN, VEGFA, WDSUB1, WWOX, XKRX, XRCC2, ZNF250, ZNF596

Column: 41598_2018_25530_MOESM3_ESM.xlsx-V703_Diff_Expressed_mRNAs-ensembl_gene_id
Caption: led to the identification of 797 differentially expressed genes (Fig. 4B, Supporting Data File **2**)  Supplementary Dataset 2
Genes (786): A1CF, ABAT, ABCC6, ABLIM2, ACACB, ACBD4, ACBD7, ACE2, ACOT1, ACOT13, ACP5, ACP6, ACSF3, ACTR3C, ACVR2A, ACY3, ADAM32, ADAM8, ADARB1, ADCK5, ADGRA2, ADGRA3, ADGRG1, AGBL5, AGR3, AHR, AIG1, AK7, AKR1C1, AKR1C2, ALDH1A1, ALDH1L1, ALDH1L2, ALDH2, ALDOB, ALDOC, ALS2CL, ANK3, ANKDD1B, ANKRD45, ANO10, ANXA13, ANXA9, AOPEP, APCDD1, APH1B, APMAP, APOBEC3B, APOE, APPL1, AQP1, ARG2, ARHGAP24, ARHGEF9, ARID2, ARID5B, ARRDC4, ARSD, ART3, ASB9, ASCL2, ATAD5, ATG7, ATL1, ATOH8, ATP1B1, ATP9A, AUH, AVEN, AZGP1, B3GALT1, B9D1, BAIAP3, BBS1, BBS9, BCAS3, BCKDHB, BCL2L12, BCL2L2, BDKRB2, BEX2, BEX3, BIRC6, BLCAP, BLM, BLNK, BMAL2, BMF, BMX, BNIP3L, BRIX1, BRME1, BTG3, C14orf93, C1QTNF6, C1RL, C1orf159, C2CD4A, C4BPB, CA1, CA9, CADPS, CALCB, CAMK1D, CAMKMT, CAPN5, CAPN9, CAVIN2, CC2D2A, CCDC136, CCDC149, CCDC183, CCDC28A, CCDC57, CCL26, CCL28, CCSER1, CD274, CD55, CD59, CD99L2, CDC45, CDCA5, CDCA7, CDHR1, CDK17, CDKN1A, CDON, CEACAM8, CECR2, CEMIP, CEP85, CEP89, CERCAM, CERS4, CES3, CFB, CFTR, CHD6, CHDH, CHI3L1, CHST13, CIDEB, CIMAP1B, CKMT2, CLDN16, CLIP2, CLN5, CLSPN, CLSTN3, CLU, CLYBL, CNKSR3, CNTNAP2, COL27A1, COL28A1, COL9A2, COPG2, CPNE5, CRB2, CREB3L3, CRELD1, CRIPTO, CSTPP1, CTHRC1, CTIF, CTSF, CTTNBP2, CUEDC1, CUL7, CXCL10, CXCL5, CXCL8, CYP2C18, CYTH2, DAB1, DBN1, DBP, DCHS2, DDIAS, DDIT4, DDIT4L, DECR2, DEGS2, DEPTOR, DGAT2, DGLUCY, DHRS1, DHRS3, DHRS9, DHRSX, DHTKD1, DHX32, DHX58, DKK4, DLG4, DMBT1, DNAH1, DNAH2, DNAJC30, DNPH1, DOCK8, DORIP1, DPEP1, DPM3, DPP10, DPYSL2, DRC8, DROSHA, DSCC1, DTL, DUSP5, DYRK4, DZIP3, E2F1, E2F2, EAF2, EDA, EEIG2, EFCAB11, EFNB2, EFNB3, EGR1, EIF5B, ELAPOR1, ELAPOR2, ELL2, ENO3, EPHX2, EPSTI1, EREG, ERMAP, ERRFI1, ESCO2, EXO1, EXOC3L4, EXOC4, EXOC6, EXOC7, EXPH5, F13A1, F7, FABP5, FADS2, FAM117A, FAM149B1, FAM227A, FAM241A, FAM43A, FANCB, FARS2, FCAMR, FCGR2A, FCGRT, FEN1, FGD4, FGF13, FGGY, FHIT, FMNL2, FMO5, FN1, FNBP1, FNDC10, FNDC3B, FOS, FOSL1, FPR3, FRMD5, FRMD8, FRY, FTO, FUCA1, FUS, FZD2, GAA, GALNT10, GALNT12, GALNT3, GAMT, GARRE1, GBE1, GBGT1, GCNA, GCNT1, GDA, GDF10, GEM, GGT7, GHR, GINS1, GJB1, GJB3, GLB1, GLDN, GLO1, GOLGA6L9, GOLGA8B, GPAT3, GPC3, GPC4, GPCPD1, GPRC5B, GPRIN2, GPX8, GRAMD1B, GRB10, GRHL1, GRIP1, GRM4, GRM8, GSDMD, GYG2, H6PD, HAAO, HACD1, HAGHL, HAS2, HDAC4, HDAC9, HEPACAM2, HIBADH, HIVEP2, HMGCL, HMGCS1, HMGCS2, HMOX1, HOOK2, HPCAL1, HRH1, HSD17B14, HSD17B7, IDNK, IDUA, IFI6, IFIT2, IFNGR1, IFNGR2, IFT140, IFT70A, IGF1R, IGFBP4, IL1A, IL6R, IMMP2L, ING4, IPMK, IQGAP3, IQSEC2, ITFG2, ITGB8, ITPA, ITPKA, ITPRIP, JAKMIP3, JSRP1, KANK1, KANSL1L, KCNIP3, KCNJ2, KCNQ1, KDM4B, KDM6B, KIAA0040, KIAA0319L, KIF12, KIF7, KIRREL1, KIT, KLC3, KLC4, KLF12, KLHL24, KLK10, KRCC1, KRT18, KRT20, KRT8, L3MBTL1, LAMB2, LARGE1, LARP6, LAT2, LDHD, LDLRAD4, LENG8, LFNG, LGALS1, LGR5, LIG4, LIME1, LIN7A, LIPH, LMTK1, LPP, LRIG1, LRMDA, LRP3, LRP4, LRRC19, LRRC2, LRRC27, LRRN1, LSS, LYL1, MAB21L4, MACROD1, MAGI1, MAN1A1, MAOB, MAP2K6, MAP3K12, MAP3K6, MBNL2, MCF2L, MCM10, MCM4, MCOLN3, MEGF8, MEGF9, MELK, MEP1A, METTL25B, MGAT5, MGMT, MLF1, MME, MMP11, MMP24, MOGAT3, MPG, MR1, MRC2, MSMO1, MSRA, MSRB2, MT1G, MT1X, MT2A, MTSS2, MUC17, MVD, MXD4, MYB, MYBL2, MYCN, MYLK, MYO15B, MYO7B, MYRIP, MZF1, NAALADL2, NAPEPLD, NBEA, NCOA1, NDNF, NEDD9, NEIL1, NFATC4, NFIA, NGEF, NIBAN1, NIPSNAP1, NKD1, NKIRAS1, NLRX1, NME7, NMNAT3, NOTUM, NOXA1, NPTX2, NR1D2, NR1H3, NR1I2, NR4A1, NRCAM, NREP, NRN1, NRXN3, NT5E, NTN1, NTRK2, NUDT6, NUP155, NUP210, NUPR1, NUTF2, NWD1, NWD2, NYNRIN, OBSCN, OLFM2, OLFM4, ORAI2, ORAI3, OTULINL, P4HA1, PANK1, PAPPA, PARD3B, PARP11, PARP3, PARVB, PBLD, PBXIP1, PC, PCED1A, PCNA, PCTP, PCYOX1L, PDE5A, PEAK1, PFKFB2, PFKFB4, PGAP3, PGGHG, PHF7, PHGDH, PHYKPL, PI3, PI4KA, PIK3C2B, PIK3CB, PIK3IP1, PIP5K1B, PKD2, PKP1, PLA2G3, PLB1, PLCB1, PLCB4, PLD1, PLEKHA2, PLEKHG5, PLIN4, PLIN5, PLOD1, PM20D2, PMEPA1, PNPLA3, POLA1, POLD3, POLE2, POLR3G, POMT1, POTEF, POU2AF3, PPP1R3B, PPP3CA, PRAC1, PRAC2, PREX1, PRKAB2, PRKG1, PRUNE2, PSD3, PTGES, PTK7, PTP4A3, PTPRO, PYROXD2, QSOX1, QTMAN, RAB11FIP3, RAB38, RABEP2, RAD51, RAD51B, RALGPS2, RAPGEF4, RASL11A, RASSF10, RASSF8, RCBTB2, RCOR2, RECQL5, REEP1, REG4, RELL1, RELT, RENBP, RFC3, RFWD3, RGMB, RGS2, RGS4, RHBDL1, RHOV, RIC8B, RNASE4, RNF130, RNF157, RNF187, RNF207, RORC, RPL22L1, RPS6KA2, RRAGB, RRM2, RTN1, S100A10, S100A2, S100A4, S100A9, S100P, SACK1E, SCD5, SCUBE1, SDCCAG8, SDHAF4, SELENOP, SEMA3A, SEMA3B, SEMA3C, SEMA3G, SEMA4A, SEPTIN6, SERGEF, SERPINB1, SERPINB5, SERPINE2, SERTAD2, SESTD1, SFXN5, SGSM2, SHC2, SIRT5, SLC14A1, SLC16A4, SLC17A4, SLC1A1, SLC22A15, SLC25A29, SLC26A3, SLC30A2, SLC39A10, SLC39A5, SLC3A1, SLC40A1, SLC46A3, SLC60A1, SLC7A11, SLC8A1, SLCO2B1, SLCO3A1, SLITRK6, SMAD3, SMAD9, SMARCA1, SMARCA2, SMIM24, SMPD3, SMYD3, SNORC, SNPH, SNRPA1, SNX21, SNX29, SOCS2, SOCS6, SOD3, SOS1, SOSTDC1, SOX12, SPAG4, SPDEF, SPHK2, SPIDR, SPINK1, SPINK4, SPPL2B, SPRR3, SREBF2, SRGAP3, SSUH2, ST3GAL2, ST6GAL1, ST8SIA1, STMN3, STOM, SULT1C2, SYNE4, SYT17, SYTL1, SYTL2, TAPBPL, TBC1D5, TBCK, TCEAL9, TCF12, TCOF1, TCP11L2, TCTN1, TEF, TEX30, TFF3, TG, TGFB2, TGFBI, TGM2, THBS1, THBS3, THSD4, TIPE3, TIPIN, TK2, TLCD4, TM7SF2, TMC4, TMCC3, TMCO4, TMEM117, TMEM131L, TMEM132A, TMEM139, TMEM144, TMEM154, TMEM178B, TMEM184A, TMEM229B, TMEM254, TMEM64, TMEM8B, TMEM97, TMTC3, TNFAIP2, TNFRSF25, TNMD, TNNI1, TNS1, TOGARAM1, TPK1, TRAF1, TRIL, TRIM58, TRIM66, TRMT6, TSC22D2, TTLL9, TTN, TUBA1C, TUBA4A, TUBB2A, TUBB4B, TUBG1, TXNIP, UBA7, UBASH3B, UBE2T, UNC93A, USP30, UXS1, VAV2, VCAN, VEGFA, VSTM2L, VTI1A, VWA2, WDHD1, WDR24, WDR54, WDR70, WDR76, WDSUB1, WNT11, WWOX, XAF1, XKRX, XRCC2, YRDC, ZBED1, ZER1, ZG16B, ZMYM3, ZNF160, ZNF17, ZNF215, ZNF224, ZNF250, ZNF362, ZNF367, ZNF581, ZNF596, ZNF609, ZNF684, ZNF688

Column: 41598_2018_25530_MOESM3_ESM.xlsx-V703_Diff_Expressed_mRNAs-gene_name
Caption: led to the identification of 797 differentially expressed genes (Fig. 4B, Supporting Data File **2**)  Supplementary Dataset 2
Genes (796): A1CF, ABAT, ABCC6, ABLIM2, ACACB, ACBD4, ACBD7, ACE2, ACOT1, ACOT13, ACP5, ACP6, ACSF3, ACTR3C, ACVR2A, ACY3, ADAM32, ADAM8, ADARB1, ADCK5, ADGRA2, ADGRA3, ADGRG1, AGBL5, AGR3, AHR, AIG1, AK7, AKR1C1, AKR1C2, ALDH1A1, ALDH1L1, ALDH1L2, ALDH2, ALDOB, ALDOC, ALS2CL, ANK3, ANKDD1B, ANKRD45, ANO10, ANXA13, ANXA9, AOPEP, APCDD1, APH1B, APMAP, APOBEC3B, APOE, APPL1, AQP1, ARG2, ARHGAP24, ARHGEF9, ARID2, ARID5B, ARRDC4, ARSD, ART3, ASB9, ASCL2, ATAD5, ATF6B, ATG7, ATL1, ATOH8, ATP1B1, ATP9A, AUH, AVEN, AZGP1, B3GALT1, B9D1, BAIAP3, BBS1, BBS9, BCAS3, BCKDHB, BCL2L12, BCL2L2, BDKRB2, BEX2, BEX3, BIRC6, BLCAP, BLM, BLNK, BMAL2, BMF, BMX, BNIP3L, BRIX1, BRME1, BTG3, C14orf93, C1QTNF6, C1RL, C1orf159, C2CD4A, C4BPB, CA1, CA9, CADPS, CALCB, CAMK1D, CAMKMT, CAPN5, CAPN9, CAVIN2, CC2D2A, CCDC136, CCDC149, CCDC183, CCDC28A, CCDC57, CCL26, CCL28, CCSER1, CD274, CD55, CD59, CD99L2, CDC45, CDCA5, CDCA7, CDHR1, CDK17, CDKN1A, CDON, CEACAM8, CECR2, CEMIP, CEP85, CEP89, CERCAM, CERS4, CES3, CFB, CFTR, CHD6, CHDH, CHI3L1, CHN2, CHST13, CIDEB, CIMAP1B, CKMT2, CLDN16, CLIP2, CLN5, CLSPN, CLSTN3, CLU, CLYBL, CNKSR3, CNTNAP2, COL27A1, COL28A1, COL9A2, COPG2, CPNE5, CRB2, CREB3L3, CRELD1, CRIPTO, CSTPP1, CTHRC1, CTIF, CTSF, CTTNBP2, CUEDC1, CUL7, CXCL10, CXCL5, CXCL8, CYP2C18, CYTH2, DAB1, DBN1, DBP, DCHS2, DDIAS, DDIT4, DDIT4L, DECR2, DEGS2, DEPTOR, DGAT2, DGLUCY, DHRS1, DHRS3, DHRS9, DHRSX, DHTKD1, DHX32, DHX58, DKK4, DLG4, DMBT1, DNAH1, DNAH2, DNAJC30, DNPH1, DOCK8, DORIP1, DPEP1, DPM3, DPP10, DPYSL2, DRC8, DROSHA, DSCC1, DTL, DUSP5, DYRK4, DZIP3, E2F1, E2F2, EAF2, EDA, EEIG2, EFCAB11, EFNB2, EFNB3, EGR1, EIF5B, ELAPOR1, ELAPOR2, ELL2, ENO3, EPHX2, EPSTI1, EREG, ERMAP, ERRFI1, ESCO2, EXO1, EXOC3L4, EXOC4, EXOC6, EXOC7, EXPH5, F13A1, F7, FABP5, FADS2, FAM117A, FAM149B1, FAM227A, FAM241A, FAM43A, FANCB, FARS2, FCAMR, FCGR2A, FCGRT, FEN1, FGD4, FGF13, FGGY, FHIT, FMNL2, FMO5, FN1, FNBP1, FNDC10, FNDC3B, FOS, FOSL1, FPR3, FRMD5, FRMD8, FRY, FTO, FUCA1, FUS, FZD2, GAA, GALNT10, GALNT12, GALNT3, GAMT, GARRE1, GBE1, GBGT1, GCNA, GCNT1, GDA, GDF10, GEM, GGT7, GHR, GINS1, GJB1, GJB3, GLB1, GLDN, GLO1, GOLGA6L9, GOLGA8B, GPAT3, GPC3, GPC4, GPCPD1, GPRC5B, GPRIN2, GPX8, GRAMD1B, GRB10, GRHL1, GRIP1, GRM4, GRM8, GSDMD, GYG2, H6PD, HAAO, HACD1, HAGHL, HAS2, HDAC4, HDAC9, HEPACAM2, HIBADH, HIVEP2, HLA-DMB, HMGCL, HMGCS1, HMGCS2, HMOX1, HOMEZ, HOOK2, HPCAL1, HRH1, HSD17B14, HSD17B7, HSD17B8, IDNK, IDUA, IFI6, IFIT2, IFNGR1, IFNGR2, IFT140, IFT70A, IGF1R, IGFBP4, IL1A, IL6R, IMMP2L, ING4, IPMK, IQGAP3, IQSEC2, ITFG2, ITGB8, ITPA, ITPKA, ITPRIP, JAKMIP3, JSRP1, KANK1, KANSL1L, KCNIP3, KCNJ2, KCNQ1, KDM4B, KDM6B, KIAA0040, KIAA0319L, KIF12, KIF7, KIRREL1, KIT, KLC3, KLC4, KLF12, KLHL24, KLK10, KRCC1, KRT18, KRT20, KRT8, L3MBTL1, LAMB2, LARGE1, LARP6, LAT2, LDHD, LDLRAD4, LENG8, LFNG, LGALS1, LGR5, LIG4, LIME1, LIN7A, LIPH, LMTK1, LPP, LRIG1, LRMDA, LRP3, LRP4, LRRC19, LRRC2, LRRC27, LRRN1, LSS, LYL1, MAB21L4, MACROD1, MAGI1, MAN1A1, MAOB, MAP2K6, MAP3K12, MAP3K6, MBNL2, MCF2L, MCM10, MCM4, MCOLN3, MEGF8, MEGF9, MELK, MEP1A, METTL25B, MGAT5, MGMT, MLF1, MME, MMP11, MMP24, MOGAT3, MPG, MR1, MRC2, MSMO1, MSRA, MSRB2, MT1G, MT1X, MT2A, MTSS2, MUC17, MVD, MXD4, MYB, MYBL2, MYCN, MYLK, MYO15B, MYO7B, MYRIP, MZF1, NAALADL2, NAPEPLD, NBEA, NCOA1, NDNF, NEDD9, NEIL1, NFATC4, NFIA, NGEF, NIBAN1, NIPSNAP1, NKD1, NKIRAS1, NLRX1, NME7, NMNAT3, NOTUM, NOXA1, NPTX2, NR1D2, NR1H3, NR1I2, NR4A1, NRCAM, NREP, NRN1, NRXN3, NT5E, NTN1, NTRK2, NUDT6, NUP155, NUP210, NUPR1, NUTF2, NWD1, NWD2, NYNRIN, OBSCN, OLFM2, OLFM4, ORAI2, ORAI3, OTULINL, P4HA1, PALM2AKAP2, PANK1, PAPPA, PARD3B, PARP11, PARP3, PARVB, PBLD, PBXIP1, PC, PCED1A, PCNA, PCTP, PCYOX1L, PDE5A, PEAK1, PFKFB2, PFKFB4, PGAP3, PGGHG, PHF7, PHGDH, PHYKPL, PI3, PI4KA, PIK3C2B, PIK3CB, PIK3IP1, PIP5K1B, PKD2, PKP1, PLA2G3, PLB1, PLCB1, PLCB4, PLD1, PLEKHA2, PLEKHG5, PLIN4, PLIN5, PLOD1, PM20D2, PMEPA1, PNPLA3, POLA1, POLD3, POLE2, POLR3G, POMT1, POTEF, POU2AF3, PPP1R3B, PPP3CA, PRAC1, PRAC2, PREX1, PRKAB2, PRKG1, PRUNE2, PSD3, PTGES, PTK7, PTP4A3, PTPRO, PYROXD2, QSOX1, QTMAN, RAB11FIP3, RAB38, RABEP2, RAD51, RAD51B, RALGPS2, RAPGEF4, RASL11A, RASSF10, RASSF8, RCBTB2, RCOR2, RECQL5, REEP1, REG4, RELL1, RELT, RENBP, RFC3, RFWD3, RGMB, RGS2, RGS4, RHBDL1, RHOV, RIC8B, RNASE4, RNF130, RNF157, RNF187, RNF207, RORC, RPH3AL, RPL22L1, RPS6KA2, RRAGB, RRM2, RTN1, S100A10, S100A2, S100A4, S100A9, S100P, SACK1E, SCD5, SCUBE1, SDCCAG8, SDHAF4, SELENOP, SEMA3A, SEMA3B, SEMA3C, SEMA3G, SEMA4A, SEPTIN6, SERGEF, SERPINB1, SERPINB5, SERPINE2, SERTAD2, SESTD1, SFXN5, SGSM2, SHC2, SIRT5, SLC14A1, SLC16A4, SLC17A4, SLC1A1, SLC22A15, SLC25A29, SLC26A3, SLC30A2, SLC39A10, SLC39A5, SLC3A1, SLC40A1, SLC46A3, SLC60A1, SLC7A11, SLC8A1, SLCO2B1, SLCO3A1, SLITRK6, SMAD3, SMAD9, SMARCA1, SMARCA2, SMIM24, SMPD3, SMYD3, SNORC, SNPH, SNRPA1, SNX21, SNX29, SOCS2, SOCS6, SOD3, SOS1, SOSTDC1, SOX12, SPAG4, SPDEF, SPHK2, SPIDR, SPINK1, SPINK4, SPPL2B, SPRR3, SREBF2, SRGAP3, SSUH2, ST3GAL2, ST6GAL1, ST8SIA1, STMN3, STOM, SULT1C2, SYNE4, SYT17, SYTL1, SYTL2, TAPBPL, TBC1D5, TBCK, TCEAL9, TCF12, TCOF1, TCP11L2, TCTN1, TEF, TEX30, TFF3, TG, TGFB2, TGFBI, TGM2, THBS1, THBS3, THSD4, TIPE3, TIPIN, TK2, TLCD4, TM7SF2, TMC4, TMCC3, TMCO4, TMEM117, TMEM131L, TMEM132A, TMEM139, TMEM144, TMEM154, TMEM178B, TMEM184A, TMEM229B, TMEM254, TMEM64, TMEM8B, TMEM97, TMTC3, TNFAIP2, TNFRSF25, TNMD, TNNI1, TNS1, TOGARAM1, TPK1, TRAF1, TRIL, TRIM31, TRIM58, TRIM66, TRMT6, TSC22D2, TTLL9, TTN, TUBA1C, TUBA4A, TUBB, TUBB2A, TUBB4B, TUBG1, TXNIP, UBA7, UBASH3B, UBD, UBE2T, UNC93A, USP30, UXS1, VAV2, VCAN, VEGFA, VSTM2L, VTI1A, VWA2, WDHD1, WDR24, WDR54, WDR70, WDR76, WDSUB1, WNT11, WWOX, XAF1, XKRX, XRCC2, YRDC, ZBED1, ZER1, ZG16B, ZMYM3, ZNF160, ZNF17, ZNF215, ZNF224, ZNF250, ZNF362, ZNF367, ZNF581, ZNF596, ZNF609, ZNF684, ZNF688
